Paper: PMC9538505
Gene lists read by software from the paper's tables and supplementary files (Rummagene). Names were converted to human gene symbols, whatever the organism studied; row order is not kept.

Column: Table1.docx-0-Gene_name
Caption: Click here for additional data file
Genes (84): SFN ACOT7 RPL14 NDUFA5 UQCRQ MIF GGACT SLC25A13 H2AC20 PSMB2 PGRMC1 ATP1B3 ENO1 RUVBL1 CRISP2 B2M LPL DDB1 PGRMC2 TGM4 ALB CYB5R2 GAPDH PRKCSH PKM CALU OPLAH DCTN2 CLU PNPT1 CRISP3 LIPI H2AC1 GDF15 APOE IQCF3 PFKM MYH9 PGLS AQP7 ATP5F1A RPS20 WFS1 PPP5C CCT5 FBXO2 HTRA2 XPOT PGK2 IQCN GATD1 MICOS10 SERPINB6 FMR1NB ALDH18A1 ACRV1 XPO1 VPS13A ATP5MK H2AC6 ANKRD28 RCN2 CAPZA3 PDIA3 RAB5C SDHB GPI SEPTIN8 ST13 VCP ABHD2 CDC34 LAP3 CT83 SEMG2 TFAM KRT13 ATP5F1B EIF3L PGAM2 PSMB5 RCC1 GAPDHS UBE2R2
